Paper: PMC5896498
Source: Rummagene, which extracts columns of genes from supplementary tables. Genes are given as human symbols even where the study used another organism, and not in the table's order.

Column: peerj-06-4599-s004.xlsx-phospho_min4InEachGroup-Gene_names
Caption: Phosphosite comparative analysis: DIA1 vs control.MaxQuant results for the phosphosite comparative analysis between DIA1-overexpressing and control cells  Click here for additional data file
Genes (846): AAAS, AATF, ABCC4, ABRAXAS1, ACACA, ACIN1, ACLY, ADAM17, ADD1, ADD2, ADD3, ADNP, AFDN, AFF4, AGPS, AGTPBP1, AHNAK, AIFM1, AKAP1, AKAP12, AKAP17A, AKAP5, AKIRIN2, AKT1S1, ALG3, ALKBH5, AMOT, ANAPC1, ANKLE2, ANKRD17, ANLN, AP3B1, ARHGAP17, ARHGAP22, ARHGEF26, ARID1A, ARID3A, ARID4B, ARL6IP4, ARMC10, ASH2L, ASMTL, ASXL2, ATF2, ATF7IP, ATG9A, ATP11C, ATP13A1, ATP13A3, ATP1A1, ATP2A2, ATP2B1, ATP6V0A2, ATR, ATRIP, ATRX, ATXN2, ATXN2L, B3GNT8, BAG4, BAIAP2L1, BAZ1A, BAZ1B, BAZ2A, BBX, BCKDHA, BCL2L12, BCL9, BCLAF1, BCOR, BDP1, BET1L, BICD2, BNIP3L, BOD1L1, BPTF, BRAP, BRCA1, BRD2, BRD3, BRD4, BRD8, BRD9, BSG, BUD13, C12orf43, C1QBP, C1orf35, C1orf52, C2CD5, C9orf78, CAAP1, CAD, CALD1, CAMSAP3, CANX, CARHSP1, CASC3, CBX1, CBX3, CBX4, CBY1, CCDC167, CCDC86, CCNK, CCNL1, CCNL2, CCNT2, CCNY, CCNYL1, CD276, CD2BP2, CD99, CDC23, CDC42BPA, CDC42EP1, CDK1, CDK12, CDK13, CDK7, CDR2, CDS2, CEP43, CETN2, CHAF1B, CHAMP1, CHCHD3, CHD3, CHD4, CHD7, CHD8, CHLSN, CHMP2B, CHTF18, CIT, CLASRP, CLCC1, CLK3, CLNS1A, CLTA, CNNM4, CNOT12, CNOT3, COPA, COPB2, CREBBP, CSNK1E, CSNK2B, CSTF2, CTIF, CTNNA1, CTNNB1, CTNNBL1, CTNND1, CTPS1, CTR9, CTTN, CWC22, CWC25, CWF19L2, CXADR, CYB5B, DACH1, DAXX, DBF4, DBN1, DCP1B, DDB2, DDX21, DDX24, DDX51, DDX54, DEK, DGCR8, DHCR7, DHX16, DHX29, DHX8, DIDO1, DKC1, DMAP1, DNAJC2, DNAJC5, DNPH1, DNTTIP2, DOCK9, DOT1L, DPF2, DSG2, DSN1, DTNA, DUT, DYNC1LI1, EAF1, EBAG9, EDC4, EEF1D, EEPD1, EFHD2, EFR3A, EI24, EIF2A, EIF2AK3, EIF2B5, EIF4B, EIF4ENIF1, EIF4G1, EIF4G2, EIF4G3, EIF5B, ELAVL1, EMD, EP300, EPB41, EPB41L2, EPB41L3, EPN2, EPS15, EPS15L1, ERBB2, ESCO2, ESF1, ESS2, ESYT1, EXD2, EXOSC9, EYA4, EZH2, F11R, FAM169A, FAM76B, FANCD2, FARP1, FBRS, FIP1L1, FKBP15, FLII, FLNA, FNBP1, FNBP4, FNDC3A, FOXK1, FOXK2, FUNDC2, FXR1, FXR2, FYN, FYTTD1, G3BP1, GATAD2A, GATAD2B, GBF1, GFPT1, GIGYF2, GLI3, GNL1, GOLGA4, GOLGA5, GOLGB1, GORASP2, GP1BB, GPALPP1, GPATCH8, GPKOW, GPRIN1, GPS1, GTF2F1, GTF2I, GTF3C1, GTF3C2, GTF3C3, GTF3C4, GUCY2F, GZF1, H1-10, HABP4, HACD3, HARS2, HAUS6, HCFC1, HDAC1, HDAC2, HDGF, HDGFL2, HDLBP, HIC2, HIRIP3, HJURP, HMG20A, HMGA2, HMGN1, HMGXB4, HNRNPA1, HNRNPD, HNRNPDL, HNRNPK, HRH1, HSD17B4, HSP90AA1, HSPB1, HSPD1, HTATSF1, HUWE1, IFT43, IGF2BP1, IGF2R, ILF3, INCENP, ING5, INTS1, INTS13, IRF2BP1, IRF2BP2, IRF2BPL, IRS4, ISL2, ITPR3, ITPRID2, IWS1, JPH1, JPT1, JUN, KAT7, KATNA1, KCTD15, KHDRBS1, KHSRP, KIAA1143, KIAA1191, KIDINS220, KIF23, KIF4A, KLC1, KLC2, KLRG2, KMT2A, KMT2D, KNL1, KPNA3, KRI1, KTN1, L3MBTL2, L3MBTL3, LAMTOR1, LARP1, LARP4, LARP4B, LARP7, LBR, LEMD2, LEO1, LIG3, LIMA1, LIN54, LMNB1, LMNB2, LRRFIP1, LRRFIP2, LRWD1, LSM12, LSM14A, LSR, LUC7L2, LYN, MACF1, MAP1B, MAP2K2, MAP4, MARCKS, MARCKSL1, MATR3, MAVS, MCM2, MCM3AP, MCM9, MCRS1, MDC1, MDN1, MED1, MED24, MEIS1, MEPCE, METTL3, MFAP1, MGME1, MID1, MIDEAS, MIEF1, MIGA2, MIOS, MKI67, MORC2, MORC3, MPZL1, MRGBP, MRPL22, MRPS16, MSH6, MTA1, MTBP, MTDH, MTFR1, MTFR1L, MXRA7, MYBBP1A, MYCBP2, MYEF2, MYH10, MYO9B, MYSM1, NAF1, NAIP, NAP1L4, NBN, NCAPG, NCAPH2, NCBP1, NCBP3, NCOR1, NCOR2, NDRG1, NEDD4L, NEFM, NELFE, NF1, NHERF1, NHSL3, NIPBL, NISCH, NKAP, NKTR, NME1, NMT1, NOC2L, NOL8, NOLC1, NONO, NOP14, NOP2, NOP56, NOP58, NOVA1, NPM1, NSMCE3, NSUN2, NTHL1, NUCKS1, NUCLEOLIN, NUFIP2, NUMA1, NUP153, NUP155, NUP188, NUP210, NUP50, NUP88, NUP98, OBI1, OSBP, OSBPL11, OSBPL1A, OSBPL3, OSTM1, PAGR1, PAK4, PALM3, PAPOLG, PARN, PARP1, PATL1, PAXX, PBDC1, PBX2, PBXIP1, PCBP1, PCBP2, PCDH7, PCM1, PDHA1, PDLIM4, PDS5A, PDS5B, PDZD8, PELP1, PEX1, PEX14, PGM1, PGRMC1, PGRMC2, PHACTR4, PHC3, PHF2, PHF23, PHF6, PHRF1, PI4K2A, PI4KB, PIAS1, PIAS2, PKN2, PKP2, PKP4, PLCB3, PNISR, PNN, POGZ, POLD3, POLDIP2, POLR1G, PPHLN1, PPIG, PPP4R2, PRCC, PRKAR2A, PRKD1, PRKD2, PRKDC, PRKRA, PRP4K, PRPF3, PRPF38B, PRPF40A, PRPSAP2, PRR11, PRRC2A, PRRC2B, PRRC2C, PSEN1, PSEN2, PSIP1, PSMD2, PSPC1, PTBP3, PTDSS2, PTPN1, PTPN13, PTPN14, PUM1, PUM2, PWWP2A, RAB11FIP1, RAB12, RAB7A, RAB8A, RAD18, RAD50, RADIL, RALBP1, RALGAPA1, RALY, RANBP2, RAVER1, RB1CC1, RBBP6, RBBP8, RBL1, RBM10, RBM12B, RBM14, RBM15, RBM17, RBM20, RBM23, RBM25, RBM26, RBM33, RBM39, RBM4, RBM5, RBM6, RBM7, RBM8A, RBMX, RCC1, RCOR1, RECQL5, REEP1, REEP4, REPS1, RER1, RERE, RETREG2, RETREG3, RFC1, RIC1, RIF1, RIOK1, RMDN3, RNF20, ROBO1, ROPN1L, RPL18A, RPL4, RPRD2, RPS27, RPS3, RPTOR, RRBP1, RREB1, RRM2, RRP1B, RRP36, RSF1, RSL1D1, RSRC2, RTN1, RTN4, RYBP, SAFB, SAMD1, SAR1A, SART1, SCAF1, SCAF11, SCAF8, SCAMP3, SCAP, SCARF2, SCFD1, SCML2, SCRIB, SDAD1, SDK2, SEC16A, SEC22B, SEC31A, SEC61B, SEC62, SERINC1, SETD1A, SETD2, SETDB1, SF1, SF3B1, SF3B2, SGO1, SGPP1, SH3BP1, SH3GL1, SH3KBP1, SIN3A, SIPA1L1, SIRT1, SKA3, SKIC2, SLC12A2, SLC12A4, SLC12A7, SLC16A1, SLC20A1, SLC23A2, SLC35B2, SLC35F2, SLC35H1, SLC38A1, SLC38A3, SLC39A10, SLC39A6, SLC43A2, SLC4A7, SLC66A2, SLC6A15, SLC7A11, SLC9A1, SLCO4C1, SLIRP, SLTM, SLU7, SMARCA4, SMARCA5, SMARCAD1, SMARCC1, SMARCC2, SMC3, SMC4, SMIM26, SMPD4, SNAP23, SNAPIN, SNIP1, SNRNP200, SNRNP70, SNTB2, SNW1, SON, SPEN, SPINDOC, SPTAN1, SPTBN1, SRFBP1, SRRM1, SRRM2, SRRT, SRSF1, SRSF10, SRSF11, SRSF2, SRSF4, SRSF5, SRSF6, SRSF7, SRSF8, SRSF9, SSB, SSR3, STARD3NL, STIM1, STIM2, STK11IP, STK3, STMN1, STOML2, STRIP1, STRN3, STT3B, STX10, STX12, STX4, STX7, SUB1, SUDS3, SURF6, SUZ12, SYAP1, SYMPK, SYNRG, TAF12, TAOK1, TBC1D10B, TBC1D4, TCEA1, TCOF1, TERF2, TERF2IP, TFAP4, TFDP1, TFIP11, THOC1, THOC2, THRAP3, TIMELESS, TJAP1, TJP1, TLE3, TLE4, TMCO1, TMEM230, TMEM245, TMF1, TMPO, TMX1, TMX2, TNIK, TNRC18, TOE1, TOMM20, TOMM70, TOP2A, TOP2B, TOPORS, TOR1AIP1, TOR1AIP2, TP53, TP53BP1, TP53BP2, TPI1, TPR, TPX2, TRAFD1, TRIM24, TRIM28, TRIP12, TRRAP, TSLIG2, TTC33, TTC7B, TTK, TXLNA, U2AF2, U2SURP, UBAP2L, UBE2J1, UBR5, UBXN7, UFD1, UHRF2, UIMC1, UNG, UNK, USP1, USP10, USP24, USP39, USP42, VAMP4, VAPB, VDAC1, VDAC2, VIM, VIRMA, VPS26B, WAPL, WDHD1, WDR44, WFS1, WRN, WRNIP1, XPC, XPR1, XRCC1, XRN2, YBX1, YBX3, YRDC, YTHDC1, YWHAE, YY1, ZBTB21, ZC3H11A, ZC3H13, ZC3H14, ZC3H18, ZC3H4, ZC3HAV1, ZC3HC1, ZCCHC8, ZDHHC5, ZFC3H1, ZFR, ZFYVE26, ZMYM2, ZMYM4, ZMYND8, ZNF106, ZNF280C, ZNF318, ZNF516, ZNF579, ZNF703, ZNF768, ZNF830, ZNHIT3, ZNHIT6, ZRANB2, ZRSR2, ZZZ3

Column: peerj-06-4599-s004.xlsx-phospho_quantitative-Gene_names
Caption: Phosphosite comparative analysis: DIA1 vs control.MaxQuant results for the phosphosite comparative analysis between DIA1-overexpressing and control cells  Click here for additional data file
Genes (41): AFF4, AMOT, ARL6IP4, ATF7IP, ATRX, BNIP3L, BRD9, CDK13, CHD3, CHD4, DDX21, DEK, EIF5B, ESCO2, FARP1, GORASP2, HDGFL2, HDLBP, LMNB2, NAIP, NBN, NKTR, NOLC1, NOP58, PHC3, PKP4, PNN, RB1CC1, SAR1A, SDAD1, SERINC1, SLC35B2, SRRM1, SRRM2, TMPO, TOP2A, TP53BP2, TTK, ZC3H18, ZFR, ZNF318

Column: peerj-06-4599-s004.xlsx-phospho_qualititative-Gene_names
Caption: Phosphosite comparative analysis: DIA1 vs control.MaxQuant results for the phosphosite comparative analysis between DIA1-overexpressing and control cells  Click here for additional data file
Genes (14): ABCF1, BPTF, CCDC8, DHX16, DIPK2A, FMNL2, FUNDC1, MECP2, MYH9, PUS1, SETD1A, SRRM2, SUDS3, YBX1

Column: peerj-06-4599-s004.xlsx-global_min4inEachGroup-Gene_names
Caption: Phosphosite comparative analysis: DIA1 vs control.MaxQuant results for the phosphosite comparative analysis between DIA1-overexpressing and control cells  Click here for additional data file
Genes (1573): AAAS, AARS2, AASS, ABCB10, ABCB7, ABCC4, ABCD3, ABCE1, ABCF1, ABCF2, ABHD10, ABHD11, ACAA1, ACAA2, ACAD9, ACADM, ACADS, ACADSB, ACADVL, ACAT1, ACBD3, ACIN1, ACLY, ACO2, ACOT13, ACOT9, ACOX1, ACSL1, ACSL3, ACSL4, ACTL6A, ACTN1, ACTN4, ACTR1A, ACTR2, ADAR, ADPGK, AFDN, AFG3L2, AGK, AGPS, AGTRAP, AHCY, AHNAK, AIFM1, AIMP1, AIMP2, AK2, AK3, AK4, AKAP1, AKAP12, AKAP8L, AKR1B1, ALDH18A1, ALDH1B1, ALDH1L2, ALDH2, ALDH3A2, ALDH5A1, ALDH6A1, ALDH7A1, ALDH9A1, ALDOA, ALG1, ALG5, ALG6, ALG8, ALKBH5, ALYREF, AMOT, ANKLE2, ANP32B, ANXA5, AP1B1, AP1G1, AP1M1, AP2A1, AP2A2, AP2B1, AP2M1, AP3D1, APEX1, API5, APMAP, APOOL, AQR, ARCN1, ARF4, ARF6, ARFGAP1, ARG2, ARHGDIA, ARID4B, ARL1, ARL6IP5, ARL8B, ARMC10, ARMCX3, ARPC3, ASPH, ATAD1, ATAD3A, ATAD3B, ATIC, ATL3, ATP13A1, ATP1A1, ATP1B3, ATP2A2, ATP2B1, ATP5F1A, ATP5F1B, ATP5F1C, ATP5F1D, ATP5ME, ATP5MG, ATP5PB, ATP5PD, ATP5PO, ATP6AP1, ATP6V0A1, ATP6V0D1, ATP6V1A, ATP6V1B2, ATP6V1C1, ATP6V1E1, ATP6V1H, ATPAF1, ATPAF2, AUP1, BAK1, BASP1, BAX, BCAP29, BCAP31, BCAS2, BCAT2, BCKDHA, BCKDHB, BCL2L13, BCLAF1, BCS1L, BNIP1, BOD1L1, BPHL, BRD2, BRD4, BRI3BP, BRIX1, BSG, BUB3, BYSL, C12orf43, C1QBP, C1orf35, C9orf78, CA2, CACYBP, CAD, CADM1, CALD1, CALR, CALU, CAND1, CANX, CAPRIN1, CAPZA1, CAPZB, CASK, CAT, CBR1, CBX1, CBX3, CBX5, CCAR1, CCAR2, CCDC124, CCDC47, CCDC51, CCNT1, CCT2, CCT3, CCT4, CCT5, CCT6A, CCT7, CCT8, CD276, CD47, CD63, CD81, CD99, CDC37, CDC42, CDC5L, CDH2, CDIPT, CDK12, CDK5RAP3, CDK9, CDS2, CELF1, CENPV, CERS2, CFL1, CHCHD3, CHCHD4, CHCHD6, CHD1, CHD4, CHERP, CHLSN, CHMP6, CHORDC1, CHTOP, CIRBP, CISD1, CISD2, CKAP4, CKAP5, CKB, CLCC1, CLGN, CLINT1, CLPB, CLPP, CLPTM1, CLPTM1L, CLPX, CLTA, CLTB, CLTC, CMSS1, CNIH4, CNP, CNPY2, COA3, COIL, COLGALT1, COMT, COPA, COPB1, COPB2, COPE, COPG1, COPG2, COPS3, COPZ1, COQ3, COQ8A, COQ9, CORO1C, COX15, COX4I1, COX5A, COX6C, COXFA4, CPD, CPOX, CPS1, CPSF1, CPSF6, CPSF7, CPT2, CPVL, CRAT, CRTAP, CRYZ, CS, CSDE1, CSE1L, CSNK1A1, CSNK2A2, CSTF1, CSTF2, CSTF3, CTBP1, CTBP2, CTNNA1, CTNNB1, CTNNBL1, CTNND1, CTR9, CTSD, CTTN, CUX1, CXADR, CYB5A, CYB5B, CYB5R1, CYB5R3, CYC1, CYCS, CYP20A1, CYP51A1, DAP3, DARS1, DARS2, DAZAP1, DBN1, DCAKD, DCTN2, DCTPP1, DCXR, DDB1, DDOST, DDRGK1, DDX1, DDX17, DDX18, DDX21, DDX23, DDX28, DDX39A, DDX39B, DDX41, DDX42, DDX46, DDX5, DDX54, DDX6, DECR1, DEGS1, DEK, DENR, DHCR7, DHODH, DHRS4, DHRS7, DHRS7B, DHTKD1, DHX15, DHX30, DHX9, DIABLO, DIPK2A, DIS3, DKC1, DLAT, DLD, DLG1, DLST, DNAJA1, DNAJA3, DNAJB11, DNAJC11, DNAJC13, DNAJC19, DNAJC3, DNAJC5, DNAJC7, DNAJC8, DNMT1, DOCK7, DPM1, DPM3, DRG1, DSG2, DSTN, DUT, DYNC1H1, DYNLL1, EARS2, ECH1, ECHS1, ECI2, ECSIT, EDC4, EEA1, EEF1B2, EEF1D, EEF1G, EEF2, EFTUD2, EI24, EIF2S1, EIF2S2, EIF3A, EIF3B, EIF3D, EIF3E, EIF3F, EIF3G, EIF3H, EIF3I, EIF3K, EIF3L, EIF3M, EIF4A1, EIF4A3, EIF4B, EIF4E, EIF4G1, EIF4G2, EIF5, EIF5B, EIF6, ELAC2, ELAVL1, ELMOD2, ELOC, EMC1, EMC2, EMC3, EMC4, EMC7, EMC8, EMD, ENO1, EPB41, EPB41L2, EPB41L3, EPHX1, EPRS1, ERAL1, ERG28, ERH, ERLIN1, ERLIN2, ERO1A, ERP29, ERP44, ESYT1, ESYT2, ETFA, ETFB, ETFDH, EWSR1, EXD2, EXOSC10, EXOSC2, EXOSC3, EXOSC6, EXOSC7, EZR, FADS2, FAF2, FAM114A2, FAM162A, FAM3C, FAM50A, FANCI, FAR1, FARSA, FASN, FASTKD2, FASTKD4, FASTKD5, FBL, FDFT1, FDPS, FDX1, FDXR, FEN1, FH, FIP1L1, FIS1, FKBP10, FKBP3, FKBP4, FKBP8, FKBP9, FLNA, FLNB, FLOT1, FMR1, FNDC3A, FTSJ3, FUBP1, FUBP3, FUS, FXN, FXR1, FXR2, G3BP1, G3BP2, GADD45GIP1, GALNT2, GANAB, GAPDH, GART, GATAD2B, GATD3, GCAT, GCDH, GCSH, GDI2, GDPD1, GEMIN4, GEMIN5, GFM1, GHITM, GLDC, GLG1, GLRX5, GLS, GMPS, GNA11, GNA13, GNAI2, GNAI3, GNAS, GNG12, GNL3, GNPAT, GOLGA2, GOLGA5, GOLGB1, GOLIM4, GOLM1, GOT2, GPATCH4, GPATCH8, GPD2, GPI, GPT2, GRHPR, GRPEL1, GRSF1, GRWD1, GSR, GSTK1, GSTP1, GTF2I, GTF3C3, GTPBP10, GTPBP3, GTPBP6, H1-10, H1-2, H3-7, H4C1, HACD3, HACL2, HADH, HADHA, HADHB, HAX1, HCCS, HCFC1, HDAC1, HDAC2, HDGFL2, HDHD5, HDLBP, HEATR1, HELLS, HIBADH, HIBCH, HINT2, HK1, HLA-A, HM13, HMGA2, HMGB2, HMGB3, HMGN1, HMGN5, HMOX2, HNRNPA0, HNRNPA2B1, HNRNPA3, HNRNPAB, HNRNPC, HNRNPD, HNRNPDL, HNRNPF, HNRNPH1, HNRNPH2, HNRNPH3, HNRNPK, HNRNPL, HNRNPM, HNRNPR, HNRNPU, HNRNPUL1, HPRT1, HS2ST1, HS3ST6, HSCB, HSD17B10, HSD17B11, HSD17B12, HSD17B4, HSDL1, HSDL2, HSP90AA1, HSP90AB1, HSP90B1, HSPA13, HSPA4, HSPA4L, HSPA5, HSPA8, HSPA9, HSPD1, HSPE1, HSPH1, HTATSF1, HYOU1, IARS1, IARS2, IBA57, IDH2, IDH3A, IDH3B, IDH3G, IGF2BP1, IGF2BP2, IGF2BP3, IGF2R, IK, IKBIP, ILF2, ILF3, IMMT, IMPDH2, IPO5, IPO7, IQGAP1, IQGAP2, IRS4, ISCU, ISOC2, ISY1, IVD, IWS1, JAGN1, JUP, KARS1, KCTD12, KDM1A, KDM3B, KHDRBS1, KHSRP, KIF2A, KPNA2, KPNA3, KPNB1, KTN1, L2HGDH, LAMP1, LAMP2, LAMTOR1, LAP3, LARP1, LARP4, LARP4B, LARP7, LARS1, LARS2, LBR, LDHA, LDHB, LEMD3, LEO1, LETM1, LIG3, LIN7A, LMAN1, LMAN2, LMAN2L, LMNA, LMNB1, LMNB2, LNPEP, LONP1, LPCAT1, LPCAT2, LRPPRC, LRRC47, LRRC59, LRRFIP1, LRWD1, LSM14A, LSS, LUC7L2, LUC7L3, LYAR, LYRM7, M6PR, MACROD1, MACROH2A1, MAGT1, MALSU1, MANBAL, MAPRE1, MARCHF5, MARCKS, MARCKSL1, MARS2, MATR3, MAVS, MBD3, MBOAT7, MCAT, MCCC1, MCCC2, MCFD2, MCM2, MCM3, MCM4, MCM5, MCM6, MCM7, MDC1, MDH1, MDH2, MDN1, ME2, MECR, MED23, MESD, METAP2, METTL15, METTL17, MGME1, MGST3, MIA3, MICU2, MIF, MIPEP, MKI67, MLEC, MMAB, MMUT, MOGS, MOV10, MPC2, MRE11, MRM3, MRPL1, MRPL11, MRPL13, MRPL14, MRPL15, MRPL16, MRPL17, MRPL19, MRPL2, MRPL21, MRPL22, MRPL24, MRPL27, MRPL28, MRPL3, MRPL37, MRPL38, MRPL39, MRPL4, MRPL40, MRPL41, MRPL43, MRPL44, MRPL45, MRPL46, MRPL47, MRPL48, MRPL49, MRPL53, MRPL55, MRPL58, MRPL9, MRPS10, MRPS11, MRPS14, MRPS15, MRPS16, MRPS18A, MRPS18B, MRPS2, MRPS21, MRPS22, MRPS23, MRPS24, MRPS25, MRPS26, MRPS27, MRPS28, MRPS30, MRPS31, MRPS33, MRPS34, MRPS35, MRPS5, MRPS7, MRPS9, MRRF, MSH2, MSI1, MSI2, MSN, MT-CO2, MT-CO3, MT-ND1, MT-ND4, MT-ND5, MTA2, MTARC1, MTCH1, MTCH2, MTDH, MTHFD1, MTHFD1L, MTHFD2, MTREX, MTX1, MTX2, MXRA7, MYBBP1A, MYDGF, MYH10, MYH9, MYL6, NACA, NADK2, NAP1L1, NAPA, NARS1, NARS2, NASP, NAT10, NAT14, NAXE, NCAPD2, NCAPD3, NCAPG2, NCBP1, NCLN, NCSTN, NDUFA10, NDUFA11, NDUFA12, NDUFA13, NDUFA2, NDUFA3, NDUFA5, NDUFA6, NDUFA8, NDUFA9, NDUFAB1, NDUFAF1, NDUFAF2, NDUFAF3, NDUFAF4, NDUFAF7, NDUFB1, NDUFB10, NDUFB11, NDUFB3, NDUFB5, NDUFB6, NDUFB7, NDUFB8, NDUFB9, NDUFS1, NDUFS2, NDUFS3, NDUFS4, NDUFS5, NDUFS6, NDUFS7, NDUFS8, NDUFV1, NDUFV2, NEFM, NFS1, NFU1, NIFK, NIPSNAP1, NIPSNAP2, NIPSNAP3A, NKRF, NLN, NME1, NME4, NMT1, NNT, NOC3L, NOC4L, NOLC1, NONO, NOP16, NOP56, NOP58, NOP9, NPEPPS, NPM1, NPM3, NSDHL, NSF, NSUN2, NT5DC2, NTPCR, NUBPL, NUCB1, NUCKS1, NUCLEOLIN, NUDC, NUDT21, NUMA1, NUP133, NUP153, NUP155, NUP205, NUP210, NUP62, NUP93, OAT, OCIAD1, OGDH, OLA1, OPA1, OSBP, OSBPL11, OSBPL8, OSBPL9, OXA1L, OXCT1, OXSM, P3H1, P4HA1, P4HB, PA2G4, PABPC1, PABPC4, PABPN1, PAICS, PARK7, PARP1, PC, PCBP1, PCBP2, PCCA, PCCB, PCK2, PCMT1, PCNA, PCYOX1, PDCD11, PDE12, PDHA1, PDHB, PDHX, PDIA3, PDIA4, PDIA6, PDK1, PDS5A, PDS5B, PEBP1, PELP1, PES1, PEX14, PFN1, PGAM5, PGD, PGK1, PGRMC1, PGRMC2, PHB1, PHB2, PHF5A, PHF6, PHGDH, PICALM, PIGK, PIGS, PITRM1, PKM, PKN2, PLEC, PLOD1, PLOD2, PLOD3, PLRG1, PLS3, PMPCA, PMPCB, PNN, PNPT1, POGLUT3, POGZ, POLDIP2, POLDIP3, POLG, POLR2A, POLR2B, POLR2E, POLR2H, POLRMT, POR, PPA1, PPA2, PPFIA1, PPIA, PPIB, PPIF, PPM1G, PPOX, PPP1CC, PPP2R1A, PRDX1, PRDX2, PRDX3, PRDX4, PRDX5, PRDX6, PREB, PRKAR2A, PRKCSH, PRKDC, PRMT1, PRMT5, PRORP, PRPF19, PRPF38B, PRPF4, PRPF40A, PRPF6, PRPF8, PRPS1, PRRC1, PRRC2A, PRRC2C, PRXL2A, PSIP1, PSMA1, PSMA3, PSMA5, PSMA6, PSMB2, PSMB4, PSMB5, PSMB7, PSMC1, PSMC2, PSMC3, PSMC4, PSMC5, PSMC6, PSMD1, PSMD11, PSMD12, PSMD13, PSMD14, PSMD2, PSMD3, PSMD4, PSMD6, PSMD7, PSMD8, PSME3, PSPC1, PTBP1, PTCD3, PTGES2, PTGES3, PTK7, PTMA, PTPN1, PTRH2, PUF60, PUM1, PURA, PUS1, PYCR1, PYCR2, PYGL, QKI, RAB10, RAB13, RAB14, RAB18, RAB1A, RAB1B, RAB21, RAB2A, RAB35, RAB4A, RAB5A, RAB5B, RAB5C, RAB7A, RAB8A, RAB9A, RACK1, RAD21, RAD23B, RAD50, RALA, RALY, RAN, RANBP1, RANBP2, RANGAP1, RAP1B, RAP2A, RAP2B, RAP2C, RARS1, RARS2, RAVER1, RBBP4, RBBP7, RBM10, RBM14, RBM17, RBM25, RBM26, RBM28, RBM39, RBM4, RBM8A, RCC1, RCC1L, RCC2, RCN1, RCN2, RDH11, RDH14, RDX, RECQL, REEP5, RER1, RFC1, RFC2, RFC3, RFC4, RFC5, RFT1, RHOG, RHOT2, RIDA, RIF1, RMDN1, RNF2, RNF40, RNMT, RNPS1, RO60, RPA1, RPA3, RPF2, RPL10, RPL10A, RPL11, RPL12, RPL13, RPL14, RPL15, RPL18, RPL18A, RPL19, RPL21, RPL22, RPL23, RPL23A, RPL24, RPL27, RPL27A, RPL28, RPL29, RPL3, RPL30, RPL31, RPL32, RPL34, RPL35, RPL35A, RPL36, RPL4, RPL5, RPL6, RPL7, RPL7A, RPL8, RPL9, RPLP1, RPLP2, RPN1, RPN2, RPRD1A, RPS11, RPS12, RPS13, RPS14, RPS15, RPS15A, RPS16, RPS17, RPS18, RPS19, RPS2, RPS20, RPS21, RPS24, RPS25, RPS27, RPS28, RPS3, RPS3A, RPS4X, RPS5, RPS6, RPS7, RPS8, RPS9, RPSA, RRAS2, RRBP1, RRP1, RRP12, RRP1B, RSL1D1, RSRC2, RTCB, RTN3, RTN4, RTRAF, RUVBL1, RUVBL2, SACM1L, SAFB, SAMM50, SAP18, SARNP, SARS2, SART1, SCAMP1, SCAMP2, SCAMP3, SCARB2, SCFD1, SCO1, SCO2, SCP2, SCRIB, SDF4, SDHA, SDHB, SDHC, SEC11A, SEC13, SEC22B, SEC23A, SEC23IP, SEC61B, SEC62, SEC63, SEPTIN11, SEPTIN7, SERBP1, SERINC1, SERPINH1, SF1, SF3A1, SF3A2, SF3A3, SF3B1, SF3B2, SF3B3, SF3B6, SFN, SFPQ, SFXN1, SFXN4, SH3GL1, SHMT2, SIGMAR1, SIN3A, SKIC8, SLC12A2, SLC16A1, SLC1A3, SLC1A5, SLC25A1, SLC25A11, SLC25A12, SLC25A13, SLC25A17, SLC25A24, SLC25A3, SLC25A4, SLC25A5, SLC25A6, SLC27A4, SLC29A1, SLC33A1, SLC35A4, SLC35F6, SLC38A2, SLC39A7, SLC3A2, SLC4A1AP, SLC6A6, SLC7A1, SLC7A5, SLIRP, SMARCA4, SMARCA5, SMARCC1, SMARCD2, SMC1A, SMC2, SMC3, SMC4, SMU1, SNAP23, SND1, SNRNP200, SNRNP70, SNRPA, SNRPA1, SNRPB2, SNRPC, SNRPD1, SNRPD2, SNRPD3, SNRPF, SNX2, SOAT1, SOD2, SON, SPCS1, SPCS2, SPCS3, SPTAN1, SPTBN1, SPTBN2, SPTLC1, SPTLC2, SRP14, SRP54, SRP68, SRP72, SRP9, SRPRA, SRPRB, SRRM1, SRRM2, SRRT, SRSF1, SRSF10, SRSF11, SRSF2, SRSF3, SRSF4, SRSF5, SRSF6, SRSF7, SRSF9, SSB, SSBP1, SSR1, SSR3, SSR4, SSRP1, STAU1, STIM1, STIP1, STOML2, STRAP, STT3A, STT3B, STX12, STX18, STX4, STX5, STX7, STX8, STXBP3, SUB1, SUCLA2, SUCLG1, SUCLG2, SUGT1, SUMO1, SUPT16H, SUPT5H, SUPV3L1, SURF4, SYAP1, SYNCRIP, SYNGR2, SYPL1, TACO1, TAF15, TAGLN2, TAMM41, TARDBP, TARS1, TARS2, TBC1D15, TBL2, TCERG1, TCOF1, TCP1, TECR, TEX264, TFAM, TFB1M, TFRC, TGOLN2, THOC2, THRAP3, THTPA, TIA1, TIAL1, TIMM44, TIMM50, TIMMDC1, TKT, TLN1, TM9SF3, TM9SF4, TMA16, TMCO1, TMED1, TMED10, TMED2, TMED3, TMED4, TMED5, TMED9, TMEM109, TMEM165, TMEM205, TMEM209, TMEM263, TMEM33, TMEM41B, TMEM43, TMEM70, TMEM9, TMLHE, TMPO, TMT1A, TMTC3, TMX1, TMX3, TNPO1, TOMM20, TOMM22, TOMM40, TOMM5, TOMM70, TOP1, TOP2A, TOPBP1, TOR1AIP1, TOR1AIP2, TP53, TP53BP1, TPD52L2, TPI1, TPR, TPT1, TRA2B, TRAM1, TRAP1, TRIM24, TRIM28, TRMT10C, TRMT112, TRRAP, TSFM, TSLIG3B, TSPAN6, TSPO, TST, TTC19, TUBB, TUBB4B, TUFM, TXLNA, TXN, TXN2, TXNDC12, TXNDC5, TXNRD2, U2AF1, U2AF2, U2SURP, UBA1, UBAP2L, UBE2G2, UBE2M, UBQLN1, UBQLN4, UBTF, UBXN4, UCHL1, UCHL5, UFL1, UGGT1, UPF1, UQCC1, UQCC2, UQCR10, UQCRB, UQCRC1, UQCRC2, UQCRH, UQCRQ, USO1, USP39, USP7, UTP14A, UTP18, UTRN, VAMP3, VAMP7, VAMP8, VAPA, VAPB, VARS1, VAT1, VCP, VDAC1, VDAC2, VDAC3, VIM, VIRMA, VKORC1L1, VPS35, VPS45, VWA8, WAC, WAPL, WARS2, WDR1, WDR12, WDR3, WDR36, WDR44, WDR5, WDR6, WFS1, WTAP, XPNPEP3, XPO1, XPO5, XRCC1, XRCC5, XRCC6, XRN2, YARS1, YARS2, YBX1, YBX3, YIPF5, YLPM1, YME1L1, YTHDF2, YWHAB, YWHAE, YWHAG, YWHAH, YWHAQ, YWHAZ, ZC3H11A, ZC3H14, ZC3H18, ZC3H4, ZC3HAV1, ZFR, ZMPSTE24, ZNF207, ZNF326, ZRANB2, ZW10

Column: peerj-06-4599-s005.xlsx-interact_min3inEachGroup_Ttest-Gene_names
Caption: DIA1 interactome. Comparative analysis, DIA1 vs control.MaxQuant results for the proteomic comparative analysis between DIA1-overexpressing and control samples  Click here for additional data file
Genes (227): ABCF1, ABCF2, ALDOA, ALYREF, APEX1, ARL6IP4, ATP5F1A, ATP5F1B, BCAR1, BCLAF1, C11orf98, C1QA, C1QBP, C1orf35, CANX, CCDC124, CCT2, CCT3, CCT4, CCT5, CCT6A, CCT7, CCT8, CHTOP, CKAP4, COIL, DDX1, DDX17, DDX21, DDX41, DDX5, DEK, DHX9, DIPK2A, DNAJA1, DNAJA2, DNAJA3, DNAJB6, DYNC2I1, DYNLRB1, EEF1B2, EEF1G, EIF2S2, EIF4E2, ERH, EWSR1, EZR, FAU, FEN1, FKBP3, FRG1, FUBP1, FUS, GAPDH, GIGYF2, GNL3, GPATCH4, GTF2I, H1-0, H1-10, H2BC15, H4C1, HADHA, HADHB, HELLS, HMGB2, HMGN1, HMGN2, HNRNPA2B1, HNRNPA3, HNRNPAB, HNRNPC, HNRNPD, HNRNPDL, HNRNPH1, HNRNPK, HNRNPL, HNRNPM, HNRNPU, HNRNPUL1, HOXA5, HSP90AA1, HSP90AB1, HSPA5, HSPA8, HSPD1, IGF2BP1, ILF3, IQGAP1, IRS4, KHDRBS1, KHSRP, LMNB1, LRRC59, LSM14A, MARCKS, MARCKSL1, MATR3, MOGS, MRPL14, MTDH, NKAP, NOL12, NONO, NOP16, NPM1, NUCLEOLIN, PARP1, PCBP1, PCMT1, PCYT1A, PDCD4, PDIA6, PGRMC1, PHF6, POLDIP3, PPIB, PRC1, PRDX1, PRKDC, PRPF19, PTBP1, PYCR1, RAB11FIP1, RAB11FIP5, RAB7A, RBM14, RBM39, RCC2, RDX, RP9, RPA1, RPA2, RPL10A, RPL11, RPL12, RPL13, RPL14, RPL15, RPL18, RPL19, RPL21, RPL23, RPL23A, RPL24, RPL26, RPL27, RPL27A, RPL29, RPL3, RPL30, RPL31, RPL35, RPL36, RPL38, RPL4, RPL5, RPL6, RPL7, RPL7A, RPL8, RPL9, RPLP2, RPN1, RPN2, RPS11, RPS13, RPS14, RPS15A, RPS16, RPS17, RPS18, RPS19, RPS2, RPS20, RPS21, RPS23, RPS24, RPS25, RPS27, RPS27A, RPS28, RPS3, RPS3A, RPS5, RPS6, RPS7, RPS8, RPS9, RTCB, RTRAF, RUVBL1, SCAMP2, SCAMP3, SEC22B, SERBP1, SF3B2, SFPQ, SNRPD2, SPCS2, SRP14, SRP9, SRPRB, SRRM2, SRSF1, SRSF3, SUPT16H, SYNCRIP, TCOF1, TCP1, TFRC, THRAP3, TMEM263, TMPO, TRIM21, TSR1, TUBB, TUFM, U2AF2, UBTF, VIM, XRCC5, XRCC6, YBX1, ZCCHC17, ZNF593, ZNF598

Column: peerj-06-4599-s005.xlsx-interact_quantititative-Gene_names
Caption: DIA1 interactome. Comparative analysis, DIA1 vs control.MaxQuant results for the proteomic comparative analysis between DIA1-overexpressing and control samples  Click here for additional data file
Genes (31): ARL6IP4, BCAR1, C11orf98, CCT2, CCT3, CCT6A, CKAP4, DDX41, DIPK2A, GIGYF2, GNL3, HADHB, LRRC59, MTDH, NOP16, PCYT1A, PDIA6, RAB11FIP1, RAB11FIP5, RCC2, RPN1, RPS17, RPS18, RPS6, SCAMP2, SCAMP3, SRRM2, TCOF1, TCP1, YBX1, ZCCHC17

Column: peerj-06-4599-s005.xlsx-interact_qualititative-Gene_names
Caption: DIA1 interactome. Comparative analysis, DIA1 vs control.MaxQuant results for the proteomic comparative analysis between DIA1-overexpressing and control samples  Click here for additional data file
Genes (7): AIFM1, FXR1, G3BP2, HAX1, SEC61B, SND1, TMED10
